Paper: PMC11908169 (part 11 of 11)
Source: Rummagene, which extracts columns of genes from supplementary tables. Genes are given as human symbols even where the study used another organism, and not in the table's order.

Column: media-10.xlsx-EdgeR_vs_EVEE-ApesvAll_RLH_EdgeR
Genes (700): DEGS2, ICA1L, MALT1, CNIH2, RBPMS, IMMP2L, SIRT4, CXCL12, RNF26, PIWIL4, GCK, GEMIN6, MYADML2, S100PBP, MTIF3, ABCC3, EME1, THBS2, DNAI7, COL8A2, PSMA6, RAB26, ZDHHC2, CNTLN, TRAPPC2L, TP73, DPH2, SLC35E3, ABCB6, C11orf87, ASB1, RABIF, VIL1, KLKB1, PPP6R1, ANTXR1, IDI1, LSM10, MELTF, NKAIN1, ADCY10, ERICH2, DNPH1, GMPR, MYBPC1, TYMS, PRR35, ATP11A, RBM24, ERAP1, KLF13, DNAJB7, LURAP1, EXOSC1, TTC9, BANK1, FANCM, DNAJC5, EHHADH, PENK, PDE4A, CHST15, EMID1, NID1, ABR, MCF2, PCDH12, ARHGAP6, DYNLRB2, CTHRC1, HMCN1, SLC46A1, OST4, ZNF124, ZFP92, TMEM61, RWDD3, ANKRD24, PRKCB, STAG3, NRSN2, HS6ST3, ESYT3, SLCO2A1, TMEM220, UEVLD, HSD17B11, CHCHD7, MGAT4C, ACAD10, SLC66A1, DPYSL3, SH3PXD2B, TAPBPL, NSUN3, CLHC1, ROR1, NEMP2, FBXO4, MET, PUS7L, EAF2, PRG4, FAM53A, BTBD19, S100A6, FBLN2, HAPLN3, PKDREJ, RORC, ATP5MC3, MNMIP1, B3GNT5, IRAK1BP1, ITGA8, ZIC3, TPH1, TIAM2, FHOD3, ZNF326, SFRP1, SLC66A3, TUBGCP4, CDH13, RERG, ANGPTL6, MEIS3, VXN, CENPM, IGFBP6, CD276, RSKR, DCHS1, RCOR1, TRAF1, CAND2, BCAS4, DHDDS, STK32A, RAI14, LONRF2, USH2A, SLC24A1, PHOSPHO2, PTPRO, MFNG, PLCD4, USP45, OTULINL, HMBOX1, CFAP157, C1orf56, NAB2, BCO2, SNRPC, CCDC152, RRAD, PLA2G7, NES, LOX, PLBD1, MYBPH, SOX15, MXD3, HAVCR2, DTWD1, POLB, ZNF689, SH3RF3, SPIDR, SDCBP2, ADA2, GLIPR2, PALLD, CHI3L1, LPCAT2, MCTS1, SLC25A43, EPS8L2, NKD1, SLC49A3, SPAG16, BRICD5, COQ7, C16orf95, C5orf34, CNTN5, FANCA, NCOA5, VWDE, KCNIP3, SDC1, TGFA, SLC13A5, NDST4, NQO1, RIN3, DNASE1L2, GPR146, RUNX1T1, MXD4, NAA60, RUNX2, DGKA, PAWR, CCN1, TXNDC12, SMOC2, NAPSA, ACOT6, MDGA1, ATF7IP2, COL6A6, RRAGD, FLNC, GDF11, ZNF875, KCNN3, RAB40B, LMO7, MRPL54, GPLD1, WTIP, PGCKA1, SORT1, JAM3, CA9, MAP3K6, ZNF337, LDAF1, PHF24, CENPO, SYTL2, FAM219B, LRRC46, CRACR2B, STAR, ST6GALNAC3, CD109, PLIN3, NFKBIZ, ADPRM, SLX4IP, FOLH1, FGFR4, MOB3C, NAGS, CYP1B1, ARFGAP3, GPX3, LGALSL, PGPEP1, IHO1, NRIP3, MEIS2, FAM162A, TMEM63A, COL14A1, A2ML1, TEP1, DOK6, BEX4, SPEF2, ALPL, TREM2, TGFB1, GRAMD1C, DZIP1L, ZNF16, CDH8, WDR83, TXNDC16, WNT4, LMBR1, TIGAR, COL19A1, ACE, SYNE4, ITPRIP, GTF2A1, RBM11, EPB41L5, GTPBP8, P4HA3, DEK, C3orf49, RB1, GASK1B, EFNA5, CDT1, SLC11A1, CIMAP1B, PDE6C, SLCO1C1, LAMB3, SLC44A3, DNHD1, MTHFD2L, CFAP68, SLC45A3, MYBPC3, RASSF2, GPRIN2, PODN, C11orf71, HACL1, KIF26B, BEAN1, AK9, KY, LARGE2, LRIF1, CADM1, DPP7, PRDM1, CENPT, C7, PJVK, P2RX7, ZNF470, FOXP3, ZAP70, PRCD, EMILIN1, ZGRF1, CERK, SLC39A12, KRAS, SSTR3, POFUT1, SKOR2, ZC3H8, ANKRD31, SRD5A3, MAGOHB, SMTN, EPHA8, CD80, CA5B, FRZB, DRC1, RNF182, KCNS3, ZNF254, PIR, SYNPO, CAPS2, DRC5, EIF2B1, SLC7A9, CHST9, DUSP22, PLAAT1, ADAMTSL3, HDAC10, UBE2Z, SLC26A2, GXYLT1, FGFRL1, DISP1, GLB1L, FAM168A, PRPS2, SLIT1, ADAMTSL2, PRSS53, DNAH10, AGBL3, SIM2, DOC2A, CENPP, SLIT2, HMCN2, HSBP1L1, SERPINI1, DENND10, PROS1, MCM5, VMO1, DNALI1, EEF1AKMT1, ATP8B4, SPON2, MMD2, CA14, DQX1, PARP11, RAB36, CDCA7L, MINDY4, MRPL39, NDNF, KLHL3, FMN1, CMSS1, PTRH1, SBSPON, SHC3, SORCS1, SULT1C4, SEMA3E, MYO5C, TTI2, SCN3B, STK38, SPATA6L, NIM1K, ZNF397, IGF2, SLC25A34, TSPAN18, DSG2, MYEF2, UBE2L6, SPAG5, IFFO2, UBE2Q2, LAMA3, GCA, TMEM143, LDAH, CYP2R1, KCTD2, METTL5, ABHD3, FLACC1, SH3BP2, KCNMB1, TPM2, HAUS7, SLC26A8, ANKRD29, ERBB3, TMEM192, ANXA1, F5, MFSD2B, IGFBPL1, SEMA3F, RNF128, BMF, MST1R, CDC25A, KATNAL2, TFAP2E, HERC5, DTNBP1, CATSPERT, ZNF239, MASTL, EPHA6, C1QTNF2, SFRP2, C8orf34, SOWAHC, TCIRG1, TNFAIP3, SORBS3, ADAMTS18, MAL2, MATCAP1, CASP8, ZBTB16, EEIG2, ZNF571, RBM8A, SLC43A1, SPATA31G1, TMEM65, EFCAB6, APOBR, KLHL35, PTCHD4, OLFML2A, PGBDF, HFM1, ADGRV1, CYP39A1, LDHD, DNASE1, BECN1, LAMC3, MAP1LC3A, IGFBP2, CEP20, PALS1, SLX9, LRRC23, TMEM116, CCDC148, NADK2, TMED8, ABCA7, SECISBP2, CACNA1I, ABRA, CTSS, PKD1L3, RPS11, ZNRF2, SLC43A2, SMIM13, SLC5A5, POMC, JAKMIP1, TMEM163, SERINC5, FUT9, SDK2, NOB1, REEP6, RBFOX2, BLM, ADAMTSL1, IRAG1, LDB2, DNAH1, SLC37A2, COBL, CCNK, PDGFB, RAB35, EFS, ADGRF3, USH1C, MRO, TFPI, CTDSPL, GPR68, USP43, KCP, ADRA2C, CCDC175, PLA2G6, DNAAF10, ANKMY1, TMEM182, MID1, ANXA11, GLS, SH3YL1, PLEK, NINL, SMPD3, FXYD6, SNX32, KBTBD12, ZNF165, FKBP7, ST6GAL1, PKD2L2, COL13A1, PECR, CDC6, PRRX1, HDDC2, MKRN2OS, QTRT1, CHRNA2, GOLM1, CRTAP, XAF1, DDR2, PER1, ROBO1, ZSCAN1, ZBTB7C, CCDC28B, NPPC, RGS22, N4BP3, ZNF708, TMEM223, AKNA, REPS2, HSPA12B, POLE, PHYHD1, SAYSD1, CCNP, ACADS, PCP2, GRID2IP, STUM, ALPK3, IFNLR1, NAA40, CLIC3, TAGAP, CACNA1H, KNSTRN, RASGRP1, ARHGAP24, PPP1R16B, BRCA1, IGFLR1, DISC1, PZP, CD160, TINAGL1, CNKSR3, DENND2C, RIN1, TUBE1, TAF1A, GPAT3, ARHGAP9, ANKDD1B, FBXO45, PLEKHG3, SCARF2, SSBP3, C1S, SLC24A5, CIMIP2B, C2orf68, IMPG2, CD22, C2orf76, PEX11G, PLEKHB2, GEMIN8, CARF, SEMA3G, SLC22A6, CD40, PCSK9, CYP2J2, GRIN3A, SLC16A14, ADA, KCNC2, SCUBE2, PAPPA2, RAB37, CCNJL, TGFBR3L, THTPA, PTPN6, DYNC2I2, YEATS2, CRIP2, ZC3H3, ERAP2, MORN1, LAMB1, QRICH2, GTF2B, LURAP1L, PROCR, CCDC110, RNASEH2A, AJAP1, LINGO1, NAALADL1, ADCYAP1, FEN1, TRPV1, COLGALT2, CPNE8, ALDH1A1, SERTAD2, ITGA9, CCDC125, SLFN5, ZDHHC21, IGSF1, GAREM1, PACS2, SLC47A1, BRD2, HAS3, PPIF, GREB1L, HEBP2, SNTB2, CYTH1, IKBKE, PPP6C, TBC1D8B, ZACN, KCTD5, CCDC187, THAP2, AHCTF1, PCDH8, ARID5A, INCENP, CYBA, RHBDL3, GRIK1, ATP2A1, IGF2BP2, RAPGEF5, CHRNA3, CACNA1F, CYREN, XRRA1, VIT, PRSS36

Column: media-10.xlsx-EdgeR_vs_EVEE-ApesvAll_Flocculus_EVEE
Genes (529): IMMP2L, SNX32, PTPN6, SDCBP2, CENPO, RIN1, RSPH9, STAG3, HNMT, ATF3, PCSK9, SPIDR, ITGA8, ZGRF1, PRPS2, LAMC3, RHBDL3, KCP, SLX9, THTPA, TSPAN18, CATSPERT, HAVCR2, FLACC1, VANGL1, PLA2G7, ANTXR1, PRDM1, IDI1, TRMT11, RORC, FOLH1, TNFAIP3, IRAK2, SERINC5, PPP6C, GDF11, TP73, PPP1R16B, PPP1R11, KLF13, KLHL3, IRAG1, MTA3, EEPD1, ATF7IP2, CRTAM, FBXO45, PRSS36, TBC1D13, COLGALT2, FRZB, HSPA12B, NQO1, STK32A, FUT9, IFFO2, SLC24A5, PLEKHB2, DRC1, EPB41L5, PLEKHG4B, EFNA5, C16orf95, PLEK, ACAD10, LOX, SLC44A3, NCOA5, SLCO1C1, IGFBP6, MYBPC3, ME1, DACT3, IRF6, UBE2Q2, CERK, SLC49A3, CCDC175, MRGBP, TTC7A, NDST4, SEMA3E, CHRNA2, SBSPON, CYTH1, GJA1, CCDC148, SPAG16, CCDC171, SLX4IP, ITGA9, DQX1, ANKRD24, CCDC110, MORN1, NRIP3, RCOR1, KCNQ5, MLC1, SLC43A1, MAN2B1, SOX15, HAPLN3, EFHD1, BRD2, PTCHD4, MRO, RRAGD, MTIF3, DPH2, RBM8A, TAPBPL, SH3PXD2B, STS, SLC11A1, LMBR1, GMPR, DNASE1, DNPH1, FGFR4, HAS3, CASP8, ZNRF2, CARF, FHIP1A, VWDE, PGM2, MAP1LC3A, SNRPC, MNMIP1, COL19A1, BRICD5, SLC39A3, TMEM182, FAM53A, THBS2, DUSP19, PZP, PUS7L, EFEMP2, LHX1, P4HA3, ZNF541, ZNF470, STAC, SYTL2, DCHS1, IGF2BP2, CIMAP1B, MEX3A, EVPL, GPAT3, SLC35E3, SLC25A34, C11orf87, FGD3, PALLD, POMC, SLC24A1, PPIF, BTBD3, BACE2, FLNC, MID1, OLFML2A, SPATA6L, RAB36, APOBR, MMS22L, GEMIN8, GPX3, OTULINL, DDR2, PRKCB, EXOSC3, SLC26A8, RET, SCARF2, EPS8L2, EMID1, MOB3C, PDGFB, KLHL35, TRPV1, MED8, ADGRV1, ADA2, WNT7A, KCTD2, SHC3, THAP2, SLC6A20, HMBOX1, NIM1K, CYBA, CDH8, LSM10, ERAP2, FBXO4, CADM1, PENK, ATP8B4, LONRF2, HDAC10, CAPS2, DEK, SCN3B, MVB12B, ZNF566, CYP2R1, PDZD7, IFNLR1, LINGO1, PEX11G, RBM24, PARP11, DNAJC5, CCDC28B, MELTF, ADPRM, CDKL1, SCUBE2, ZFP92, CENPM, SHANK3, FOXP3, PLEKHG3, MYO5C, EFCAB6, LOXL3, ANXA1, ZNF708, ADAMTSL2, MXD3, SLC45A3, XRRA1, KCNT2, UBE2E1, ZNF571, C2orf76, AK9, HAUS7, POLE, CPNE8, SSTR3, GPR68, SLITRK5, SAYSD1, NKAIN1, KCNJ10, IRX3, ZNF875, ANXA11, OST4, STAR, LEPR, MKRN2OS, BEAN1, ZC3H8, LURAP1L, CNIH2, PHOSPHO2, CACNA1F, ATCAY, ACOT6, HSBP1L1, MYL9, SSBP3, IKBKE, XAF1, ERICH2, ADAMTS18, MED27, SOWAHC, TINAGL1, FXYD6, GPRIN2, COL13A1, KRR1, DNAH1, INCENP, LRRC46, CA5B, MRPL54, CLHC1, PXDN, DRC5, NES, ACE, SNTG1, TRIL, SDC1, GAS2, MYEF2, ARMC7, SFMBT2, NPPC, BECN1, ROBO1, SFRP1, CHST15, DPY19L3, NAALADL1, TLL2, MDGA1, EPHA6, COL6A6, PLAAT1, PALS1, FAM168A, TXNDC12, STK38, ANGPTL6, ATP5MC3, ADA, NAA40, SORBS3, SYNPO, LGALSL, TCIRG1, CERS6, JAKMIP1, PLA2G6, NINL, MYBPH, BMAL2, GEMIN6, OPRK1, USP45, SPON2, DNAH6, MCM5, TFAP2E, FBLN2, ARHGAP9, FEN1, KRAS, ADRA2C, SERTAD2, DNAH10, DTNBP1, MASTL, PRCD, NRSN2, TGM2, RABIF, CXCL12, IRAK1BP1, BANK1, GLIPR2, GPLD1, DUSP22, PKD1L3, RPAIN, SORCS1, CA2, TLCD1, NHLRC1, BLM, PRDM8, C11orf71, RAB35, BEX4, REPS2, TRAF1, IMPG2, FGF22, FAM162A, PRR35, RB1, DENND2C, MXD4, REEP6, SEMA3G, ZNF689, SIM2, LRATD1, C1S, DTWD1, SCRT2, SH3RF3, PCDH12, CD22, C20orf204, SECISBP2, TUBE1, ECT2L, RAB3B, RUNX1, HERC5, S100PBP, GASK1B, CCDC152, DYNLRB2, DYNC2I2, USH2A, KCNS3, PACSIN3, CFAP68, PLIN3, BCO2, ARID5A, CCNJL, CYREN, TGFB1, IGFLR1, JAM3, PODN, PPP6R1, CHCHD7, SEPTIN10, N4BP3, C8orf34, LAMB1, VSIG10L2, BCL11A, EYA1, PGBDF, SEMA3F, OPCML, LURAP1, ZIC3, NTN4, KCNIP3, HINT2, CD160, SMPD3, PHF24, SMOC2, GRAMD1C, EME1, ZDHHC2, BMF, HMCN1, DSG2, SEMA3A, DCUN1D4, HIPK4, DGKA, SHOC1, AGBL3, MYO15A, IGFBPL1, TMEM220, CTDSPL, PTER, DZIP1L, MINDY4, DPYSL3, SLC5A5, MGAT4C, SH3BP2, RRAD, RASGRP1, STUM, ICA1L, SH3YL1, SORT1, TGFA, ZNF397, GAREM1, SMTN, ABHD3, ZNF154, PJVK, BDH2, YEATS2, SLC16A14, VMO1, CCNP, SLC46A1, ADAMTSL1, DPF3, GTF2A1, CDC25A, CYP39A1, C16orf86, NEMP2, SLC26A2, TSC1, NAA60, SIRT4, C1orf56, RNF26, SLC6A5, LRRC23, GLDN, CYP2J2, DNHD1, SENP1, EYA2, ZNF326, DHDDS, LDAF1, ANKMY1, CNTLN, LRRC66, AJAP1, ZNF254, ZNF16, CDCA7L, ESYT3, KATNAL2, PCP2, RBPMS, GDPD3, S100A6, ANKEF1, GLS, RNASEH2A, PSMA6, POLB, EAF2, ZDHHC21, TFPI, WDR83, PROCR, SEMA3C, CCDC187, ASCL1, QRICH2, CMSS1, GCA, COL8A2, SLC7A9, C3orf49, DISP1, ATP2A1

Column: media-10.xlsx-EdgeR_vs_EVEE-ApesvAll_Flocculus_EdgeR
Genes (600): SECISBP2, FRZB, CRTAM, DZIP1L, ADAMTS18, BRCA1, PRSS53, SPON2, NAA60, CCNJL, PLAAT1, LTBP4, DTNBP1, TRAF1, CPNE8, GXYLT1, SLC46A1, HDAC10, FAM53A, ZGRF1, TAPBPL, PKD1L3, MINDY4, RABIF, CNIH2, CHRNA2, CYREN, LMBR1, HERC5, LAMC3, GPR68, MYO5C, ADAMTSL1, ZNF470, C11orf87, CIMAP1B, PLBD1, PACSIN3, CD22, ZACN, COL13A1, REEP6, CYP2J2, COL19A1, SH3YL1, KCTD2, CFAP68, RNF26, DHDDS, KCNS3, IFNLR1, PDGFB, MCM5, P4HA3, HSBP1L1, ZC3H8, ADAMTSL2, CYP39A1, CYTH1, C1orf50, ZNF541, LINGO1, CCDC187, SORT1, FEN1, EPHA8, CMSS1, DACT3, SDCBP2, TRMT11, CHST15, BCO2, DCUN1D4, OST4, RCOR1, RB1, ZNF154, SNTG1, DPYSL3, BECN1, DNAH1, TTI2, UBE2E1, LEMD1, PPP6R1, ESYT3, GPLD1, IGFBPL1, BMAL2, GAS2, DCHS1, POMC, LONRF2, SAYSD1, KLHL3, DGKA, TBC1D13, GTF2B, RORC, PCP2, C1orf56, ZFP92, ZNF326, CARF, PLEKHG3, AMH, PRSS36, ZNF689, LURAP1, SEMA3G, PPP1R16B, AJAP1, RIN1, BDH2, N4BP3, FAM162A, SCARF2, BCL11A, MVB12B, COPG2, BLM, SLX4IP, GAREM1, SNRPC, DNAJB7, HAPLN3, HSPA12B, TREM2, OPCML, TGM2, GINS1, POLB, KCNQ5, ACAD10, CYBA, RRAD, SYTL2, SLC49A3, CHCHD7, ABR, PXDN, CA2, TMEM229A, MMS22L, KATNAL2, ZIC3, FOXP3, SSTR3, SIM2, ZDHHC21, SPAG16, INCENP, ZNF16, PENK, NTF3, ANKEF1, FLACC1, NHLRC1, ITGA9, EXOSC3, POLE, DPF3, CCNK, NES, IGFBP2, VMO1, MAP1LC3A, CD160, COL8A2, CCDC110, PTPN6, ERAP2, TMEM182, DNHD1, PHF24, ERICH2, PRDM1, CCNP, TFPI, CTHRC1, USH2A, IRAK1BP1, NRSN2, MORN1, TGFA, CADM1, THBS2, TUBE1, PPP1R8, THPO, C16orf95, ARMC7, KCNIP3, EMID1, CCDC28B, CACNA1F, RBM8A, ECHDC2, MAGOHB, DNAAF10, MELTF, PEX11G, ARHGAP6, ARHGAP9, ACOT6, EFCAB6, KLHL35, MYBPC3, PPP6C, BRICD5, ITGA8, DNPH1, ZNF337, PALLD, RASGRP1, SLC5A5, REPS2, NDST4, IRF6, STK32A, IFFO2, MLC1, GDF11, SLC16A14, HMCN1, SLC7A9, COL6A6, PCDH12, FBLN2, GEMIN8, TRPV1, FBXO4, DENND2C, RNASEH2A, RBFOX2, SLC6A5, DRC1, MED8, THTPA, CENPM, CTDSPL, CCDC148, AK9, BEAN1, SCN3B, RAB36, IMMP2L, SLC26A2, ADRA2C, ANTXR1, ZNF875, C3orf49, DUSP22, USP45, IGFLR1, PLIN3, PODN, IKBKE, NCOA5, STK38, ADPRM, IGF2BP2, FANCM, PLEK, ADA2, TSC1, HAS3, EPHA6, AGBL3, RBPMS, FGFR4, CENPO, PLA2G6, JAM3, RGS22, SHC3, TP73, MKRN2OS, BACE2, RUNX1, ATP8B4, ADA, BMF, DSG2, GRAMD1C, CDC25A, TLL2, COLGALT2, CLIC3, ICA1L, RPS11, MEX3A, MGAT4C, PLA2G7, TMEM116, PRCD, PARP11, LOXL3, GPC1, SERINC5, CASP8, ASCL1, PALS1, TMEM143, ALPK3, PSMA6, TRIL, CERK, FOLH1, ASB1, SOWAHC, FHIP1A, MTA3, PJVK, SCUBE2, GEMIN6, PZP, SYNPO, CCDC125, PPIF, CDH8, MXD4, SLC43A1, THAP2, FGF22, GLIPR2, LGALSL, NTN4, LDAF1, DNAJC5, PTCHD4, MYEF2, SEMA3E, GMPR, NPPC, CNTLN, STAG3, TGFB1, ME1, GPAT3, WNT7A, ANKDD1B, ADAMTSL3, IRAG1, KLF13, C20orf204, DDR2, IRX3, EEPD1, ABHD3, S100A6, PROCR, RRAGD, DRC5, WDR83, SLC24A1, VWDE, SERTAD2, EME1, SIRT4, STAC, PGM2, PECR, ADGRV1, TNFAIP3, CA5B, CENPP, NIM1K, GLDN, CLHC1, POFUT1, PLCD4, DTWD1, RBM24, C5orf34, SULT1C4, ATF7IP2, C2orf76, STAR, LRRC46, C11orf71, SH3PXD2B, ZNF239, SNTB2, EAF2, SORBS3, NAA40, GLS, LOX, KRAS, ANGPTL6, PRDM8, DYNC2I2, PHOSPHO2, YEATS2, MAP3K6, RWDD3, NQO1, ANKMY1, RSPH9, CYP2R1, IRAK2, LAMB1, CCDC171, SHOC1, JAKMIP1, PLEKHG4B, EFEMP2, NFKBIZ, SH3RF3, SLC44A3, MDGA1, HNMT, SFRP1, ADGRF3, SEPTIN10, NKD1, SENP1, RHBDL3, TCIRG1, DPY19L3, TMEM220, MTIF3, BTBD3, DNAH10, ACE, FAM168A, EFHD1, OTULINL, SSBP3, SPIDR, ATP5MC3, PHYHD1, TMEM192, SEMA3F, PLEKHB2, PCSK9, FUT9, ECT2L, GDPD3, UBE2Q2, EPS8L2, TSPAN18, RNF182, SPATA31G1, MXD3, CCDC175, IMPG2, LRIF1, VIL1, RPAIN, SEMA3C, NAALADL1, SLCO1C1, FBXO45, GTPBP8, GCA, NAB2, SDC1, KRR1, GPX3, ANKRD24, DUSP19, ABCB6, SPATA6L, MYBPH, ZNF708, PRKCB, SLC45A3, BRD2, DNASE1L2, RET, EFS, SLC26A8, DISP1, SLC39A3, HMBOX1, TFAP2E, KCP, TTC7A, LSM10, DNASE1, GJA1, MST1R, C1S, LAMA3, MRPL39, ZNF397, PER1, SMOC2, CDT1, OPRK1, SLX9, MASTL, MYOM2, NKAIN1, SLC25A34, HAUS7, C8orf34, DPP7, CXCL12, CDC6, CATSPERT, SCRT2, MRO, KCNJ10, FXYD6, ARFGAP3, ROBO1, GTF2A1, S100PBP, RAB35, EEF1AKMT1, MRPL54, EPB41L5, KLKB1, ZBTB5, ADCY10, FGD3, ZNF571, ATCAY, GCK, HINT2, KCNT2, TXNDC12, DYNLRB2, PUS7L, DEK, PRPS2, HIPK4, C16orf86, TLCD1, CERS6, PDZD7, MID1, XAF1, BANK1, MAN2B1, GASK1B, ATP2A1, SMPD3, CCDC152, MYL9, LURAP1L, TINAGL1, CAPS2, ZDHHC2, ZNRF2, SFMBT2, ATF3, ARID5A, SOX15, CDKL1, LRATD1, SORCS1, STS, SLC11A1, NINL, DPH2, MOB3C, VANGL1, MED27, SMTN, EFNA5, MRGBP, FLNC, SNX32, SLITRK5, SH3BP2, DQX1, IGFBP6, MYO15A, SLC35E3, QRICH2, OLFML2A, XRRA1, IGSF1, VSIG10L2, IDI1, CDCA7L, NEMP2, APOBR, SLC66A3, NRIP3, LRRC66, SLC25A43, BEX4, ANXA1, ZNF566, HMCN2, MNMIP1, NME5, LRRC23, PGBDF, TPH1, PRR35, ZNF254, ANXA11, UBE2D1, B3GNT5

Column: media-10.xlsx-EdgeR_vs_EVEE-ApesvAll_Vermis_EVEE
Genes (519): ZNF326, HERC5, XAF1, RAB36, RUNX1T1, ATP8B4, RPAIN, AJAP1, RIN1, SLC25A34, EPB41L5, IRAK1BP1, PPP6C, GPAT3, LOX, LACTB2, GPRIN2, MKRN2OS, WIPF3, DEGS2, TIAM2, LAMC3, PI4K2A, ING5, DNAH1, KLF13, ADAMTSL1, SLIT1, CXCL12, RASGEF1B, SPEF2, PRRX1, CNKSR3, KLHL3, DHDDS, ZNF397, LRRTM4, ACOT6, POLE, ADA2, HIPK4, CLHC1, TTC32, DNHD1, MAP1LC3A, KLHL35, RERG, BTBD19, SLC26A8, MXD3, TBC1D13, P2RX7, GASK1B, SYNPO, HNMT, ACE, IGFBP6, EEPD1, DENND2C, PRR35, MDGA1, ICA1L, COBL, FHIP1A, PCSK9, TMED8, MCM5, AHCTF1, COL8A2, DTNBP1, SAYSD1, PGM2, MMD2, NCOA5, SH3YL1, SHANK3, ARHGAP9, SLC66A1, RAB35, FAM168A, MELTF, PGCKA1, P4HA3, STAG3, RANBP10, KCNIP3, DPF3, VWDE, BLM, SORBS3, ASIC3, XRRA1, PHLDB2, HEBP2, ANKRD29, ERICH2, GINS1, MYADML2, SCRT2, C20orf204, IMPG2, WDR93, FAM162A, NIBAN1, CASP8, S100PBP, SNRPC, TPM2, SLC7A5, ADAMTSL2, ATF7IP2, HMCN1, C16orf95, MYL9, ANTXR1, COL8A1, THBS2, LRRC23, PACS2, CYP2R1, SH3TC1, ZNF708, KLHL33, SMC1B, TMEM63A, SPAG16, KCNS3, ITPR3, CERK, PHF24, MASTL, INCENP, SLCO1C1, CRTAP, EFNA5, DUSP22, NOD1, SLC43A1, PROCR, KCP, NETO2, CPNE8, UBE2L6, SECISBP2, HSD11B2, MTIF3, ZC3H8, DRC5, TGFBR3L, PRCD, RASD1, PKD1L3, ZDHHC21, CADM1, HAUS7, GTF2B, C8orf82, LDAF1, JAM3, CA5B, DNASE1, ZNF16, PDZD7, PJVK, NRIP3, IRX3, SBSPON, FLACC1, PLEKHG3, CCDC28B, TYMS, ZGRF1, TXNDC12, RBM24, MNMIP1, BEX4, TMEM182, STAC, GREB1L, ST6GAL2, CA2, ADPRM, CDC25A, SERPINI1, ANGPTL4, MALT1, ATP5MC3, SCNN1B, PENK, ZNF875, PPP6R1, ABCB8, ZNF154, DGKA, RNASEH2A, KCTD2, CCR10, FUT7, COLGALT2, REEP6, TGM2, RCOR1, THTPA, MYO5C, LURAP1L, CYP2J2, PUS7L, PRDM1, CD40, DISP1, MYBPH, DCHS1, RAI14, QTRT1, GRAMD1C, ROR1, FLNC, STK35, ABHD3, SLC24A1, SSBP3, PPP1R16B, PHOSPHO2, CENPO, ADGRV1, CRACR2B, PSD, C5orf34, FBXO45, RASGRP1, GDF11, SIRT4, FRZB, SERINC5, PALS1, RHBDL3, SORT1, NRSN2, TFAP2E, GLS, IGFBP2, CDKL1, EME1, GJA1, CCDC110, SLC44A3, NAA40, TTC7A, TIGAR, MEX3A, NKAIN1, TIMP2, NES, TMEM220, ZNF254, RRAGD, C8orf34, MRO, CENPM, BCAS4, TNFAIP2, WTIP, SPON2, ERAP2, SH3BP2, QRICH2, SSTR3, FAM53A, HAVCR2, SNX32, ZNF571, MYO15A, LRRC66, CCDC152, SYTL2, ADRA2C, SH3PXD2B, SDCBP2, FEN1, DPYSL3, FOXK1, KATNAL2, TAGAP, LONRF2, GEMIN6, CHRNA2, WNT4, AGBL3, SMPD3, SEMA3G, CA9, BCO2, MXD4, NID1, FUT9, SLC13A5, CTHRC1, PZP, SLC9A9, DNAH10, SMOC2, ZNF541, NEK10, LSM10, COL13A1, LMBR1, LITAF, PDGFB, HSBP1L1, ZSCAN1, EFCAB6, CDH8, C3orf49, ZFP92, PKN3, OTULINL, SNW1, NTN4, BMF, CNIH2, ATF3, ACAD10, F5, SLC5A5, PLEKHG4B, CERS6, CACNA1F, CYTH1, OLFML2A, ITGA9, GEMIN8, POMC, ACER2, FHOD3, N4BP3, MRPL54, PLAAT1, SORCS1, STAR, SFRP1, SCARF2, ZDHHC23, RAPGEF5, EXOSC1, EPS8L2, JAKMIP1, RRAD, CARD11, SOWAHC, C11orf71, LDAH, MORN1, TSPAN18, DDR2, LPCAT2, PTCHD4, DYNLRB2, ANKMY1, TGFA, RBPMS, SLCO2A1, IFFO2, CCNP, C16orf86, LRRC46, TEP1, CYBA, PSMA6, FBXO4, ARHGEF28, NTNG1, COL6A6, DZIP1L, FGFRL1, PLEK, ZDHHC12, SIM2, PLEKHB2, KCNQ4, VMO1, NINL, ISYNA1, CCDC187, PODN, ADAMTS18, NAGS, ERAP1, MAOB, PPIF, FGFR4, LRATD2, ZIC3, C1QTNF2, FBLN2, RAB26, PDE6C, RPS6KA2, C1S, STK38, EAF2, SPIDR, AK9, SLC24A5, GRIN3A, CAPS2, FZD5, SEMA3F, TBC1D8B, ZNF470, GAREM1, ESYT3, NAA60, CYP39A1, CMTM1, EXO5, ZBTB16, CCDC148, ANXA11, SOX15, CCNJL, NKD1, PRPS2, DNPH1, SDC1, NGEF, PIR, TMEM65, MFSD2B, RBM11, SLC49A3, GPLD1, FANCM, ZNF689, ANXA1, ITGA8, RAB40B, IFNLR1, CEP20, YEATS2, SLX4IP, GNAL, SLC35E3, BRICD5, KCNH7, MID1, DNAJC5, VSIG10L2, CATSPERT, TAPBPL, GPR68, KRAS, RDH12, SMTN, TRPV1, ARMC7, METTL24, GMPR, SLC7A9, GLIPR2, IKBKE, SCUBE2, OPRK1, ZNRF2, MGAT4C, BEAN1, NEMP2, CCDC175, C11orf87, ZDHHC2, PLA2G7, EVPL, MTA3, RORC, STK32A, CFAP68, USH2A, CD160, CHD1L, SEPTIN10, PLBD1, GPX3, HACL1, PCDH12, TSC1, S100A6, CTDSPL, HMBOX1, PROS1, UBE2Z, CHCHD7, IGFLR1, TMEM223, NDST4, CTSS, RABIF, TP73, ANGPTL6, EPHA6, PGBDF, HAS3, REPS2, ANKRD31, SLC26A2, PROSER3, SSC5D, NPPC, NIM1K, TMEM108, MYBPC1, DSG2, SFMBT2, DQX1, SCN3B, MST1R, TTC9, IL17RD, ADAM28, BRD2, CAND2

Column: media-10.xlsx-EdgeR_vs_EVEE-ApesvAll_Vermis_EdgeR
Genes (678): COL13A1, DOK6, ERICH2, RHBDL3, TCERG1L, KCNS3, LDAH, ZNF708, EEF1AKMT1, EXOSC1, ESYT3, ADGRF3, ARHGAP6, SORBS3, IGFLR1, FLNC, ANXA1, DHDDS, RASGRP1, DPYSL3, BRD2, RUNX1T1, PLEKHG3, MFSD2B, ZSCAN1, OLFML2A, C5orf34, PROSER3, NRSN2, COBL, PHOSPHO2, QTRT1, HAS3, LRIF1, SLIT1, FHOD3, LRRC66, PLA2G7, RB1, PLBD1, SORCS1, PSD, MRPL39, TMEM220, NEMP2, SSTR3, KLKB1, ZGRF1, GASK1B, BNIPL, CERK, CADM1, PDGFB, ANKRD29, MST1R, MMD2, HEBP2, DEK, SCNN1B, IL17RD, ATF7IP2, RAB36, POMC, GLS, BCAS4, RPS6KA2, TMEM223, STK32A, TYMS, SLX9, DPH2, STK35, CYBA, PACS2, INCENP, TNFRSF19, MKRN2OS, BCO2, TXNDC12, RDH12, IGFBP2, AHCTF1, MCM5, TMEM65, ADGRV1, FRMPD1, NOD1, GPAT3, DISP1, C2orf76, CENPP, C11orf87, PRKCB, JAKMIP1, SERPINI1, EFCAB6, DRC5, MDGA1, SLC44A3, HACL1, GREB1L, CHI3L1, UBE2D1, COL6A6, HAVCR2, ERAP2, SOX15, PPP6C, DGKA, NPPC, DNAJC5, PALS1, MYO5C, SLC25A43, ATP2A1, ROR1, MYO15A, MXD4, CTHRC1, C16orf95, PTPN6, HERC5, ANTXR1, SORT1, NFKBIZ, C1orf56, PRAM1, PGBDF, PLAAT1, IKBKE, SLC49A3, SLC11A1, FAM168A, FGFRL1, CASP8, LSM10, SMC1B, LAMA3, RAB35, RBM3, ECHDC2, PLEKHB2, SIM2, ADAMTS7, RRAD, IRF6, GCK, SPATA31G1, ZBTB16, RBM11, MELTF, SYNE4, STAR, PKN3, SNTB2, KY, EAF2, HSD11B2, CPNE8, AJAP1, EFS, TINAGL1, AK9, EPHB6, SLC35E3, ICA1L, ANKRD31, CCDC125, GEMIN6, COPG2, CCNP, SLC7A5, NETO2, CYP17A1, GAREM1, ST6GAL1, MTIF3, PPIF, DRC1, RWDD3, TSPAN12, IRAG1, STAC, SLFN5, SECISBP2, VMO1, ZNF571, CMTM1, MRPL54, RAB26, DNAH10, GLIPR2, CHCHD7, GLB1L, FAM162A, ZNF165, BTBD19, LOX, TTI2, TRAF1, SLC39A12, ARFGAP3, PRSS36, FBXO15, CHST9, UBE2Z, CENPM, PJVK, PKD1L3, EEPD1, TPM2, PHLDB2, SLC26A8, PALLD, ADAMTS18, TGM2, ZNF254, EMID1, BANK1, PDZD7, ZDHHC23, OTULINL, DNAJB7, SERINC5, PZP, MAOB, DENND2C, CRACR2B, EXO5, TFPI, ZNF541, RANBP10, CCNK, TTC7A, SFRP1, ADAMTSL2, MAP1LC3A, GPR3, ADRA2C, FLACC1, FEN1, SNW1, IGSF1, MYBPH, NRIP3, ANGPTL6, COL8A2, SSBP3, HSBP1L1, LITAF, SCUBE2, ING5, PDE6C, KATNAL2, CNIH2, ZFP92, ADAMTSL1, MXD3, NEK10, SFMBT2, THTPA, CXCL12, SMPD3, QRICH2, FAM53A, PODN, SEPTIN10, FAM181B, CIMAP1A, PROCR, ITPR3, SLC25A34, ZNF326, ITGA9, KCNJ10, CYP2J2, DOK5, ZIC3, KCNH7, TMEM182, S100A6, RORC, TIMP2, MYBPC1, RRAGD, TMED8, PARP11, ADA2, SMTN, CD22, MYL9, NTNG1, ABR, DYNLRB2, CA5B, CARD11, COLGALT2, MID1, NAA40, MNMIP1, MRO, ANKMY1, EME1, SDC1, KLF13, ARHGAP9, LRRC46, ZNRF2, ASB1, ZNF875, IFFO2, PGCKA1, SLITRK5, NID1, PGM2, RAI14, BEX4, CLHC1, BRCA1, NINL, TIAM2, SYTL2, TAPBPL, LMO7, TMEM143, ARMC7, NCOA5, ISYNA1, TGFA, SH3TC1, CNKSR3, FGFR4, NDST4, PRDM1, PROS1, BMF, SSC5D, THPO, ABCB6, SLCO2A1, NIBAN1, USH1C, GHR, TFAP2E, PCSK9, DCHS1, P4HA3, DNHD1, ZNF154, SLC9A9, STUM, SLC24A1, NT5C, DTNBP1, DNASE1L2, BLM, HAUS7, DUSP22, PEX11G, BEAN1, SULT1C4, ATP8B4, ZDHHC21, GRAMD1C, MYADML2, CDT1, CCDC110, POFUT1, SCRT2, SLC46A1, ADAM28, ERAP1, SPEF2, GOLM1, IGF2BP2, IFNLR1, ADCY10, ZACN, ASB13, NTN4, ACAD10, DDR2, SPAG16, CCDC152, TGFBR3L, USP43, GPRIN2, CERS6, EFNA5, LURAP1, C8orf34, RET, GTF2B, TREM2, SIRT4, LEMD1, RASD1, CDCA7L, C16orf86, EPB41L5, FRZB, WTIP, SEMA3E, IMPG2, ANXA11, PCDH12, PSMA6, ARHGEF28, KLHL3, RBFOX2, SH3YL1, RPS11, NAA60, MAGOHB, AMH, CDKL1, PXDN, CHRNA2, ACOT6, POLE, LAMC3, HHIPL1, RBM24, FBXO45, CDH8, LMBR1, DNASE1, CAPS2, SLC66A3, MGAT4C, TP73, TBC1D8B, MASTL, SEMA3F, GXYLT1, PAWR, C3orf49, GDPD3, HMCN1, B3GNT5, DSG2, LRATD2, SBSPON, MEX3A, LURAP1L, RCOR1, GPR68, ACER2, CAND2, EPS8L2, SLC13A5, S100PBP, MORN1, C1S, CCDC187, NGEF, DNAAF10, PTPRO, MYOM2, TRAPPC2L, C1QTNF2, ZNF470, ZNF689, TGFB1, REEP6, MALT1, IHO1, C11orf71, PLEK, DNAH1, DPF3, CD160, ZDHHC12, CYP39A1, DYNC2I2, ALPK3, MTA3, OST4, RNASEH2A, LACTB2, SEMA3G, RPAIN, FANCM, SMOC2, TNFAIP3, JAM3, LRRTM4, NAB2, ITGA8, NKAIN1, LONRF2, CACNA1F, TMEM116, C1orf50, IGFBP6, VIL1, PLA2G6, CCNJL, CTSS, SPIDR, KCNIP3, SH3PXD2B, TAGAP, KCNQ4, CD109, USH2A, CA2, SLC24A5, SLC66A1, TCIRG1, CYTH1, PRRX1, ZNF397, CHST15, ASIC3, GPC1, ZNF337, TMEM108, ANKDD1B, SCN3B, TPH1, KLHL33, FBXO4, CDC25A, PRPS2, PUS7L, RERG, ANGPTL4, SHC3, TRPV1, UBE2L6, FAM219B, GINS1, DQX1, WDR83, VWDE, SH3BP2, NIM1K, FUT7, GDF11, TIGAR, ACE, HIPK4, SLC43A1, SNRPC, ABCB8, ZNF16, CD38, XRRA1, CA9, CFAP68, GMPR, GPX3, SYNPO, ANKEF1, FUT9, IRAK1BP1, PPP6R1, MAP3K6, IGFBPL1, PENK, TEP1, KCP, PPP1R8, WDR93, STS, RSPH9, CCDC175, PHF24, HMBOX1, ATP5MC3, SAYSD1, CYP2R1, CFAP157, CHD1L, TTC32, IRX3, GNAL, DNALI1, ATF3, RBPMS, XAF1, PECR, KRAS, SCARF2, DZIP1L, CDC6, UBE2Q2, RNF182, ZC3H8, AGBL3, YEATS2, PHYHD1, RABIF, F5, CENPO, TBC1D13, RASGEF1B, DEGS2, PPP1R16B, SLCO1C1, PRR35, PTCHD4, SDCBP2, TSC1, ST6GAL2, CCR10, BRICD5, PIR, FOXK1, SPON2, NKD1, DNPH1, TSPAN18, SOWAHC, PGPEP1, RAB40B, HNMT, C8orf82, CCDC148, EPHA6, CD40, TMEM63A, GCA, PRCD, CCDC28B, STK38, CRTAP, FGD3, DPP7, RAPGEF5, WNT4, GRIN3A, SLC45A3, FHIP1A, SNX32, VSIG10L2, GEMIN8, CTDSPL, SLC5A5, NAGS, TNFAIP2, RIN1, SLC7A9, POLQ, ZNF239, SLX4IP, ADPRM, KCTD2, N4BP3, STAG3, GTPBP8, LDAF1, RGS22, ABHD3, REPS2, PLEKHG4B, LPCAT2, FZD5, SLC26A2, NES, TTC9, C20orf204, KLHL35, NAALADL1, PI4K2A, CATSPERT, P2RX7, EPHA8, MOB3C, LRRC23, ZDHHC2, MCTS1, METTL24, THBS2, GPLD1, FBLN2, THEM5
